Paper: PMC9990751
Gene lists read by software from the paper's tables and supplementary files (Rummagene). Names were converted to human gene symbols, whatever the organism studied; row order is not kept.

Column: fnagi-15-1061892.nxml--Unnamed_0
Caption: used the PSNE method to predict and analyze the genes that may cause PD. **Table 7**  Top 20 related genes of PD predicted by PSNENOS3NOS2KMT2BSERPINA1C2orf50ADH1CGLUD2XKPOLGPON1
Genes (10): DRD4, GSR, IL1B, CAT, PODXL, NTRK2, DNAJC13, TH, ALDH5A1, PDYN

Column: fnagi-15-1061892.nxml--Unnamed_2
Caption: used the PSNE method to predict and analyze the genes that may cause PD. **Table 7**  Top 20 related genes of PD predicted by PSNENOS3NOS2KMT2BSERPINA1C2orf50ADH1CGLUD2XKPOLGPON1
Genes (10): PON1, ADH1C, GLUD2, NOS2, KMT2B, SERPINA1, NOS3, XK, POLG, CIMIP5
